Source: Rummagene, which extracts columns of genes from supplementary tables. Genes are given as human symbols even where the study used another organism, and not in the table's order.

Genes (967): RGS17, SLC39A14, CSRP1, SYTL2, FGL2, FOXD2, ANKRD37, MEGF6, ANXA1, RORA, CNTN4, FAP, MYLK, RPS20, ZMAT3, FAM133A, SERPINH1, MMP23B, RAI14, ADRA2C, RGCC, KLF10, CNTN1, MYL9, CCDC34, VAT1L, GMPR, PCOLCE2, DPT, MEOX2, GLIPR1, OSBPL1A, LRRC32, NRN1, TIPARP, VGLL3, UACA, CEP135, MAP3K20, TXNDC5, AEBP1, IGFBP3, JUP, NR4A1, MRAS, MTUS2, SOCS2, PRSS23, IER5L, FKBP11, KCTD12, MICAL2, TES, PEBP4, DUSP1, CTNNB1, ATP1A2, CRIP1, APOB, SSC5D, RGS5, MX1, MYOZ2, SPTBN1, SH3KBP1, SERTAD4, THBD, S100A13, CALM1, FAM241A, CCND2, NREP, SLIT3, COL21A1, SNX18, SORBS1, NMB, CKB, MYOZ1, PDGFD, HSPA8, DLX5, LMO3, ITM2A, SPRED1, HRCT1, NKAPL, KRT7, DOCK10, SGMS2, TFPI2, DAPL1, RASAL2, DNAJC18, TRPS1, S1PR3, SOST, BAMBI, SNCG, AK4, ADIRF, ANGPTL1, CEP290, FMO2, GOLGB1, CDKN1C, AGT, AKAP12, MT1X, HSPA5, TBX2, COL4A2, DGKH, SMOC2, EMP3, MAB21L2, FBLN1, TSC22D1, TMSB10, PDE5A, VCAM1, AKAP13, SAMD4A, RIGI, CAPG, VSIR, SLC40A1, CITED2, SELENOP, GAS6, LRRC17, TLE2, RFTN1, CFH, EMX2, IFIT3, NR2F2, FAM13C, KCTD9, LEFTY2, RAB11FIP1, LASP1NB, LOXL1, NUPR2, SUGCT, NPNT, FRK, ZFHX3, MFAP4, ITGBL1, ESAM, ANK3, ITPRIPL2, LOX, KLF4, SUCNR1, ARRDC2, ARPC1B, CD74, MFHAS1, EGR1, EGLN3, MDK, COL1A1, PAPPA, KCNK6, COL14A1, NTRK2, FLNA, CASQ2, NFIB, MRC2, IFIT2, MYH10, HRH2, RILPL2, ZNF503, CCDC3, CDO1, VEGFA, H1-4, INPP4B, ZMYND8, DLX6, LPP, CTHRC1, HAPLN1, LMCD1, PTPRD, TPM2, PROCR, MYL12A, MID1, CPAMD8, LIMA1, ADGRE5, PLN, SLC14A1, RAP2A, NPR3, TSPAN4, ADGRL3, SLMAP, FN1, TPM4, GNAQ, ARL4D, TNXB, HSPB6, QSOX1, SPINT2, OSR1, STK38L, NET1, PLAAT4, GSN, PPM1L, PDGFRA, SERPINE2, ACTN4, NPR1, MYCBP2, TPH1, ID1, ASTN2, TRIM36, TCAP, CXCL12, SMAD7, RCN3, ACTA2, MACF1, MCAM, ARMC9, CYTL1, C1QTNF1, HMGCR, ROBO2, DDR2, IER2, MT1E, IGFBP2, FHL1, XRCC4, SYNPO2, LMO4, SSH1, NCALD, WWTR1, XAF1, NRGN, HAPLN3, HERC5, EXT1, COL8A1, LEPR, DUSP6, CNKSR3, CAVIN1, TMEM130, MTUS1, PTGER3, COXFA4L2, PXDC1, TUBB2A, SGCA, GOLIM4, SPARCL1, PEA15, TAFA2, TCF4, TENT5A, CTNNAL1, MYH9, NHS, SLC12A6, MAP1B, COL1A2, HLA-DPA1, LUM, ZFAND5, SPRY2, CCN2, TNS3, MXRA8, SERPINE1, PHACTR2, TRIM56, STK17B, MFAP2, CNTN3, MYOCD, LGI2, SNAI2, H1-3, LAMB2, LURAP1L, INTS6, ITGA11, CD55, COL6A1, SQLE, RGS7BP, SUSD5, ST6GAL2, ISLR, SLC16A9, CLMP, HSP90B1, FBXO2, TNS1, ZDHHC14, AKR1C1, NCAM1, UCHL1, NEDD9, PPP1R1A, IGFBP6, RELB, A2M, TC2N, CES2, SEMA3D, LTC4S, ZFHX4, PLXNA2, CFI, SAT1, MFGE8, EPHA4, ANTXR1, ADSS1, CD59, PFKFB3, IFI44L, IGFBP5, BMP4, ACKR4, ACTB, FHL2, PTPN13, GAREM1, CFB, HSPG2, PALM2AKAP2, SRPX, TFPI, SORBS2, BST2, LGALS3BP, RCAN1, AQP1, TMEM265, FBLN5, EFNB2, MYO1B, HSPB8, DPYSL3, MIS18BP1, CENPW, NCOA7, RNF152, ROCK1, SLC7A2, GSG1L, CCDC102B, ALDH1B1, PPP1R14A, TAGLN2, MYH11, PRRX1, TNC, PLEKHA4, IDI1, DDIT3, LRP1, LAMB1, GALNT1, IER3, GMDS, TIMP1, PLCB4, SEMA3C, RAB29, COPZ2, GADD45B, MYRFL, RGS4, CCN5, FXYD5, ANKH, JUNB, FLRT2, EMP1, MBNL1, MT1M, PCDH9, CLEC11A, GADD45A, GOLGA4, C1GALT1, BHLHE40, LY6E, CD44, VMP1, RTN1, LMNA, IL32, RRAD, SYNPO, FST, PAM, S100A11, ENG, HRH1, KRT8, FKBP10, KLF6, CCDC146, BEX2, ART4, TCEAL2, MAF, ETV1, CDH2, EPHB6, IL33, S100A4, FIBIN, CYBA, TAFA5, IER5, KCNAB1, RAB23, PTTG1IP, PGM2L1, HSPB7, CCND1, BMPR2, IFIT1, CAVIN2, SNRNP200, BTG2, H1-0, FOXS1, DES, MYADM, PPP1R3C, CTSB, FSTL3, CRYAB, SAMD9L, ZFP36, IRS2, ISG15, TPD52L1, FILIP1L, CD109, DDIT4L, PHLDA2, ZNF703, CRISPLD1, DNAJB1, ENPP1, PFKP, HGF, NFASC, LDHA, MUSTN1, PPIC, CPEB2, ARHGAP18, GPRC5A, PLK2, BHMT2, DCN, CCN3, PCDH10, RRBP1, PRSS35, ADH1B, PKM, ECM2, HES1, GJA5, THBS2, ISOC1, FOS, ECM1, SH3BGRL2, SEC14L1, SOX4, PROS1, SESN3, NUAK1, ID2, IRF1, MAPK10, COL6A3, ACAN, PDK4, ID3, DGKI, FLNC, ACTC1, LXN, TXNRD1, MDFIC, CXXC5, LASP1, CEP126, MMP16, FTL, STAT1, CTSK, TIMP3, TNFRSF11B, NAV1, PIK3R1, LMO2, CALCRL, PCDH11X, FOSB, SCUBE3, MEDAG, CYB5D2, CALD1, MARCKS, HSPH1, CSRP2, FAT4, ENAH, FGF7, TRIB2, PTP4A3, ISYNA1, LAMA2, SACS, ZFP36L1, DAB2, PLD5, TGFBR1, KRT17, NRP2, AKR1C2, OMD, PXDN, SAMHD1, CD34, TM4SF1, SOCS3, SPON1, PREX2, AHNAK2, CRIP2, TUBA1B, CLIC3, ADAMTS1, KIAA0040, GEM, COLEC12, MAFB, COBLL1, TENT5B, FBN1, ARHGAP42, RABGAP1L, ARID5A, HAND2, GLRX, CARD16, ADA2, FABP3, ABHD17B, RABGAP1, EGR3, CDC50B, LTBP1, LGALS3, RARRES2, ADAMTSL3, TMT1A, ITGB1, IL6ST, NQO1, SOD3, S100A10, FZD1, SBSPON, ATP1B1, MGP, CD151, PLEKHO1, MYBL1, PDE4D, GDF7, RERGL, C1S, LMO7, ENPP2, CSGALNACT1, NEXN, ITGA5, BAG2, TMSB4X, COL4A1, KCNK15, HTRA1, RAB31, HYAL2, SFRP4, STMN1, GBP3, PLA2G5, MAP3K7CL, VASN, ADAMTS6, NOX4, RYR2, PMEPA1, MSX1, PCDH7, FMOD, FAS, RND3, ANKRD26, TSPAN7, PLCE1, ITIH4, IFITM3, LTBP2, ZNF385D, FTH1, SH3BP5, PARP14, ARHGAP24, CP, ARHGDIB, ATF3, PCNX4, LBH, ACTG2, CD93, ASS1, CALU, ITGA10, JUND, SPRY1, FGF1, H1-2, CHPF, KLF2, APOE, C1R, TGFBI, ID4, FHL5, TLR4, RUNX1, COL15A1, ERG, GRAMD2B, ALDH1A1, ITIH5, FKBP5, SEMA3E, CNN1, TSC22D3, ASPN, CSKMT, PGR, TCEAL6, CLU, HLA-C, HLA-DPB1, HLA-DRB1, NUCB2, ACKR3, ITGA1, MIDN, MANF, PLCG2, TRIM47, ALCAM, CSRNP1, FBXO32, CCDC144A, RASSF3, TSTD1, TEAD1, CKAP4, LRRFIP1, TIMP4, PLIN2, RHOBTB3, MYOF, NUDT4, SCX, AIF1L, RGS2, GLIS3, SMTN, TMBIM1, MTHFD1L, GJA4, KAZALD1, MAP1A, C8orf34, KDELR3, DHRS3, SCARA3, ADAMTS9, F2R, ITGB5, PCSK7, MAP4K4, HEG1, HSPA1B, PTGIS, THSD4, CD200, GPX8, SPP1, CYFIP2, LPAR1, CDH13, H1-10, PDE8B, RPS6KA6, SPARC, PHLDA1, PBX1, RNF115, GPC6, DACT1, TAGLN, CSF1, PALLD, NPY1R, GP1BB, PKD2, CCL2, NRP1, EPAS1, CPE, CPXM2, MGST1, ITM2C, BGN, ZFP36L2, IFI27, PLAC9, TRIM22, UNC5B, HSPA1A, SMC4, TGFB2, SLC5A3, IFI6, GALNT10, ITGA8, KCNA5, CCN1, SAMD11, MT1A, USP53, PGAM2, PDGFRL, PDGFA, MT-ND5, PCGF5, TCEAL4, NFKBIZ, NAMPT, PCDH20, HMGCS1, OGN, ERRFI1, SCRG1, CST6, HSPB1, MYOC, ELN, AHR, TMEM204, FILIP1, MEIS2, SERTAD1, DKK3, COL5A2, COL18A1, NES, FAM107B, RHOB, IFITM2, ANO1, PCDHB16, ANGPT2, GADD45G, TGM2, GNB4, ATRNL1, NFKBIA, AK1, CRIM1, SHOX2, COL6A2, BASP1, FAM114A1, SEMA5A, PHLDA3, IL13RA2, PLXDC2, SGCD, CMKLR1, BMP2, POSTN, ITPR2, CTSD, MPP7, ATOH8, FKBP14, FAM180A, WTIP, INMT, RAB32, MSMO1, SMAD9, RGS10, LDB3, GPNMB, JUN, TMTC1, DSEL, ECRG4, TYMP, PRKAA2, MECOM, MGLL, COL5A1, ADAMTS8, HLA-B, SRGN, GPC3, BCAM, ITGAV, ZCCHC24, IL11RA, RBM43, DNAJB4, TCIM, PDLIM1, NPTX2, NOTCH3, DEPP1, HLA-DRA, CTSC, PTN, ARHGAP29, GUCY1A1, MT2A, SULF1, LPCAT2, COL3A1, CGNL1, KCNE4, CDH11, PRDM6, MAP7D3, ZNF208, HMCN1, TCEAL7, GRIA2, VCAN, ARID5B, PCOLCE, GALNT5, MT1F, CX3CL1, INSIG1, NT5DC3, F3, YWHAH, GPX3, CES1, TNFRSF12A, IL17B, CREB5, THBS1, NNMT, C5orf46, SLC38A2, PIR, SKIL, SHC4, CTSZ, CDKN1A, LTBP4, ABI3BP, PDP1, NPC2, PPP1R9A, ADD3, MMP2, PPP1R12B, RBMS3, WFDC1, DDIT4, CYP4X1, ANOS1, NUDT3, BHLHE41, APOL6, SH3BGRL3, FZD4, TXNIP, TRAK2, UTRN, TMEM47, IKBIP, BMPR1B, FRMD4B, AMIGO2, BICC1, PDLIM3, NBL1, PLPP3, LNP1, ERCC6, PLTP, ATP1A1, GJA1, PHYHIPL, MYLIP, HSP90AA1, GXYLT2, RNF150, RARRES1, EFEMP1, GSTM5, PGF, ATP13A3, CCDC80, SLC20A1, CEBPD, COL12A1, STEAP1, IGFBP4, NDN, IFITM1, INHBA, PRELP, GDF10, C11orf96, ANGPT1, ARL4A, ITPR1, GPM6B, RBP7, FSTL1, IL1R1, KCNK17, FRZB, FZD8, HES4, TBL1X, SFRP1
Column: Table3.xlsx-Pseudotime_genes-gene

Genes (9): COL1A1, TAGLN, GAPDH, DLX5, MYH11, RUNX2, DCN, ATF3, ISG15
Column: Table4.docx-0-Gene

Paper: PMC13649385
